Paper: PMC12866562
Source: Rummagene, which extracts columns of genes from supplementary tables. Genes are given as human symbols even where the study used another organism, and not in the table's order.

Column: 12967_2025_7652_MOESM1_ESM.docx-10-Gene_symbol
Genes (8): TBP PPIA TFRC NPPB NPPA GAPDH UBC YWHAZ
